Paper: PMC3441512
Source: Rummagene, which extracts columns of genes from supplementary tables. Genes are given as human symbols even where the study used another organism, and not in the table's order.

Column: pone.0044259.s007.doc-0-Gene_Accession_1; pone.0044259.s007.doc-0-Gene_Symbol
Caption: repair but increased expression of apoptosis- and cellular stress-related genes (Fig. 6A and Supplementary **Table S1**)  The list of DEGs with at least two-fold change by N-2 treatment in A549 cells. (DOC)  Click here for additional data file
Genes (14): FYN, LAMP3, NUPR1, HKDC1, MAP1LC3B2, SESN2, DDIT4, BCAT1, ATF3, SMOX, DUSP6, GADD45A, DDIT3, JMY
